Paper: PMC12179006
Source: Rummagene, which extracts columns of genes from supplementary tables. Genes are given as human symbols even where the study used another organism, and not in the table's order.

Column: 11356_2025_36512_MOESM1_ESM.docx-0-Well
Genes (11): F2, MAMLD1, F10, F8, ATP5PF, F11, F7, F3, F5, F9, F12
